Paper: PMC7517631
Gene lists read by software from the paper's tables and supplementary files (Rummagene). Names were converted to human gene symbols, whatever the organism studied; row order is not kept.

Column: 12882_2020_2025_MOESM1_ESM.docx-2-Gene_symbol
Caption: were near normal state (mean creatinine: 0.89 mg/dL, mean estimated glomerular filtration rate [eGFR]: 88.**1**)  Additional file 1: Supplementary Table S1. Clinical characteristics of patients. Supplementary Table S2. Information of RNA sequencing analysis. Supplementary Table S3. Top 20 most significantly DEGs between ischemia vs. pre-ischemia. Supplementary Table S4. Top 20 most significantly DEGs between reperfusion vs. ischemia. Supplementary Table S5. Top 20 most significantly DEGs between reperfusion vs. pre-ischemia. Supplementary Table S6. Pathways for DEGs between ischemia and pre-ischemia using IPA. Supplementary Table S7. Pathways for DEGs between reperfusion and ischemia using IPA. Supplementary Table S8. Pathways for DEGs between reperfusion and pre-ischemia using IPA
Genes (14): ADRA1D, COMMD3-BMI1, GDF10, MROH2A, NELL2, NKAIN4, NXF3, REN, RIMS4, SIGLEC5, SLC7A14, SMOC1, SSC5D, TNNI1

Column: 12882_2020_2025_MOESM1_ESM.docx-3-Gene_symbol
Genes (15): ADIPOQ, ADRA1D, BCL2L2-PABPN1, DLEU7, FGF22, GRIN3A, H2AC18, IL18RAP, KCNA6, NELL2, PLXNC1, PRPH, RECQL4, TMEM265, TRPM1

Column: 12882_2020_2025_MOESM1_ESM.docx-4-Gene_symbol
Genes (20): CLIC5, DDX10, DPP6, FGF1, FGF5, ILDR2, IQSEC3, LMX1B, NTNG1, NTRK1, PDZD7, PTPRO, PTPRQ, REN, SCN9A, SLC16A1, TENM2, TNNI1, TYRO3, WT1
